Gene lists read by software from the paper's tables and supplementary files (Rummagene). Names were converted to human gene symbols, whatever the organism studied; row order is not kept.

Genes (241): CHD7 PDP1 PGK1 PAX8 SUOX IDUA BTD LEP HNF1A PCCB FGF23 GCM2 NLRP3 FSHB MC4R COG6 HEXA HPS3 OAT DPYS ACADL GMPPA ABCG8 GALNS MKRN3 PPOX KISS1 PIGM ACSF3 MLC1 GNPTG GYS1 HPS1 PEX12 PGM1 GALT PDE8B NPC1 GCH1 HEXB HMGCL CASR PEX1 INSR HPS4 FTO TREX1 GRN CLN8 GCDH MYO5A HGD NFU1 ALG2 PRPS1 CD79A NSMF ALG12 ABCD4 ABHD5 LEPR GALK1 MANBA COQ9 HCFC1 KCNJ1 AIRE LMNA DOLK DPM2 ALG13 PLIN1 COG5 FBN1 MTRR HNF4A ATP7A ALG3 FTCD COG1 ACOX1 XDH OPA3 CETP GRHPR KCNJ5 PGAM2 DPYD PPARG KYNU CPT1A DUOX2 ALDOA KHK SNAI2 NPC2 TBX19 ETFB GHSR HIBCH COX10 LDLR BTK ALG1 IDS ALG9 KLF11 HPS5 FOXE1 PYGL ABCC8 MPI LAMP2 PEX6 FMO3 TPP1 ALG6 GNS MFSD8 PEX26 LIPC G6PC1 PCCA PEPD DMP1 OTC PDX1 GFAP AP2S1 CPT2 LYST CDC73 MOGS CTNS ACADM APOA5 SUMF1 ASAH1 PEX10 KIT CLCN2 MEFV ATP7B PMM2 PROP1 ACAD8 MCEE ABCG5 FOXP3 GHR HYAL1 TSHR WFS1 TREM2 HFE NR0B1 PEX16 CNNM2 FBXL4 FGFR1 CLPB PEX13 TRPM6 WRN ADK MMAB ABCA1 ALG11 IGF1 ACADS STAR FGFR3 APOE LMNB1 RFT1 ACAD9 APOA1 GAMT CBS PYGM CFTR KCNJ6 GATM LCAT AIP HNF1B DPM1 AASS FGF8 PEX5 CLN6 OCRL GYS2 MMAA MOCS1 HOGA1 PEX2 GALE ARSB PHKG2 SCO1 CSF1R LDHB CLN5 PAX3 BOLA3 ABCD1 LIAS SOX3 COG7 ARSA BLK AAAS VDR BSND TFR2 UCP3 PHEX CD320 CLN3 MITF GALC EGF HPS6 AP3B1 ENPP1 ETFA COG8 IGF1R MPC1 GNRHR ALG8 PPT1 COG4 ALDOB GHRHR UMPS HESX1 OTX2 TYRP1 MGAT2
Column: js.2018-00077.sd1.xls-Sheet1-Gene_name
Caption: Click here for additional data file

Genes (605): CTSS LYPLA1 JAK1 CA4 CA13 COL18A1 CR2 UFC1 GNLY SPEG CAMK1G THTPA HSPA2 SHBG NR5A2 PPARG THBS1 PARK7 PTGR3 CHN1 AASDHPPT PLEK PKM RBP4 EIF4A2 NCF2 PSPH TRAF2 MEFV NEU2 PYGL SMN2 CA12 SORL1 SENP8 SRPK1 PPIC POLH CECR2 HSD17B10 POR SOCS6 GSTA4 LRP1 SOD1 GP1BA APCS AK1 CLCNKA SULT1A1 TOPBP1 GUCY1B1 UBE2C ACADS LCK PECR TNFAIP6 SIGLEC7 THOP1 SUOX GRB10 ITGAX KMT5A PHGDH BIRC7 AXIN1 BANF1 ELAVL4 TBX5 NT5C2 PGR ALPP HPD NUDT1 DHFR SUMF1 NTAQ1 NF2 CTSK SERPINE1 KLHL2 EPHA3 TDP1 NCF4 AGER PTPN1 ATG4B RPA1 MAT2A LGALS8 AGAP2 PGAM5 TYK2 TIGAR PELI2 UBE2K GSTM1 APOD HDAC8 HDAC6 HMGCS2 PRIM2 GFER GSTA1 PLA2G7 MMP14 KLK6 HIBCH HNRNPA1 REN DCTN1 PAK4 CD207 MAPK14 GBA1 ALKBH3 AOC1 PKMYT1 BACE1 SERPINA7 PIN1 CFD NMRAL1 SRC PARP2 RNASE2 FH HPN MAP1LC3B S100A3 AKR1B1 ACP1 GALNT2 SERPINA1 C2 PPIF HRAS BLVRB ACVR1 MECR S100A6 ADSL MGAM CCL3 CASP6 KLK1 PEPD NSUN5 GRM1 CHKA STYX GSTK1 CTSB PTPN3 RPE CA6 CRYZ GSTP1 GCA UBE2E1 AKR1D1 EPHB2 UAP1 ADPRS RHOC EPHB4 FECH IDE SSB ADH5 CRYGD AP4M1 AIFM1 CAMTA1 MTRR PPIL1 FBLIM1 ALK MALT1 F11 CYP46A1 KDR MAP3K3 CAPN13 CRYBB2 CRYGB ANXA3 C8G COPG1 SORD GLRX2 PRDM2 CRYBB1 HPRT1 METAP2 SGK1 EGFR RAC3 PRKCH PLCB2 SMN1 ACVR2A KHK ESR1 CSTA PPIL2 REG1A HDHD3 ARHGAP1 QPCTL PPARA HTATIP2 PDLIM5 PTPN18 CHFR GSTT1 LHPP CA1 POLB CD38 IGF1R HSD17B4 GUSB TERF2IP IAPP ECT2 LTA4H TLR4 RAB21 ALDH1L1 ANXA2 FBN1 MIA PAK1 CCL13 ITGAM MMP8 TRIO FLNC GSTM2 PDK1 EGLN1 NR3C2 FABP3 TNC EIF3J B3GAT1 ESD SERPINB2 OGG1 ENOPH1 HECW1 PAX3 PEBP1 TBX3 CA2 GPHN DBI SERPINA5 BMP1 MTERF3 ITSN1 TKT ARID1B SRM PGK1 FKBP2 NUDT6 BAK1 MERTK CDYL AMD1 AKT3 COG4 NQO2 IQGAP2 LYZ NAGA DHRS1 STAMBPL1 SPTBN1 ORM1 TIGIT HMGCR CBR1 UNG PRDX5 PTPN11 ZBTB48 ERI1 SIRT5 SND1 KYNU SULT1C4 MET TSHR ADA GPX8 PCMT1 MBNL1 KCNAB2 TNFRSF1A MDM4 CALR ABO ITGA2 PARP1 PAH RAB18 MTAP MIOX CFH SELE CASP2 IRF3 MCPH1 BTK SYNJ2BP TF SPON2 FSCN1 DUSP22 CFB HSD17B1 DDR2 SEC14L2 PPIE EPB41 ANAPC10 HSD11B1 PA2G4 CWC27 CHEK1 CLK3 LILRB4 KIF11 ITCH RCC1 ACAT2 CCL17 OSTF1 EHMT1 SUMO2 ZG16 HIP1R ALDH7A1 HPGD ITPKA CRYBA4 UGT2B7 TRDMT1 ACAD8 CXADR FGFR2 SAT1 OXSM TGFBR2 SULT1E1 UBR2 TYMS NUDT16L1 RHOU LCMT1 SAT2 PRDX2 B3GAT3 OTC NSD1 APAF1 PCSK9 NT5C ACOT13 GTF2F2 GM2A F8 ADARB1 RAP2A FES CA8 INMT KDM4C GSR LGALS3 CREBBP EPHA2 GAPDHS LGALSL RLBP1 METAP1 GPX4 MYBPC3 FGF1 CFTR SUMF2 SYK NRP2 BDH2 LTC4S TTPA FGF2 ERBIN NRP1 SMS PTPRG DNAAF10 ILF3 PDK4 POLL MST1 RNASEL ZBP1 ACAT1 CTSZ CLEC4M DHODH JAK2 KLKB1 LMNA ARHGAP9 LCN15 FOXP2 PNKP TGFBR1 KDM6B TRIM24 GALE GLRX3 B4GALT1 PDLIM2 BBOX1 CHIA INPP5E MMP13 TPSAB1 CHIT1 PPWD1 IL6ST GYG1 AKR1C3 PRSS1 NDC80 FCER2 VDR CSNK1G3 FGF23 ITK SFTPD GBA3 ICAM3 CRYBB3 SETDB1 GAPDH MDC1 ABCC1 SIRPB1 SKI ALDH2 ADK IGFBP1 FMR1 CYP2A6 CBL MSN QPCT ARHGAP20 REM2 NPC1 DCK UCK2 ST14 RAB3D KIF3B PLG NTMT1 CIB1 SDCBP ECI2 ADAM33 CST3 LCN1 SACS TJP2 GCGR ANTXR2 CDC25B BPGM NMT1 SPEN BLMH DHRS4 SOD3 CNP PYCR1 PTPRB HGD FLNB N4BP2 MAF1 CD59 VRK2 PPIB CANT1 PTGDS APRT NEO1 TREM1 DPP3 DDX20 NUDT16 YARS1 ISG15 DTX3L PDHX NAT1 NAGK BKGD WDR5 NCAM2 CLK1 FCN1 SMARCA4 LAIR1 PRDM1 PRDX4 GMPR2 UROD BRPF3 ACSM2A PTGIS NCK2 MTR HAAO UPP1 APOH PFN1 DNMT3B LASP1 SOD2 CERT1 FOLH1 PTK2B HADH CEACAM5 GIMAP2 LALBA PPM1B EPHX2 CYB5R3 CD55 BRPF1 PHYHD1 CMA1 HMOX1 CLIC2 CCL14 UHRF1 CLIC3 GSN KLHL7 CAT NBR1 ZDHHC17 PTPA PDE4D FDPS ACTN3 PIM1 ENO2 PDXP ADSS2 MCL1 ALKBH2 MTHFD1 TTR UCHL3 SRR ITGA1 CPOX MOCS3 MAPK8 SERPINA6 GLIPR2 MMUT RAC1 GLA ITPA SEC24B GGH APEX1 PIK3C2G GHRHR NAALAD2 GAMT BCAM DDX47 PDE10A MAN1B1 FCGR2B HTRA3 ACADVL NOTCH1 CFLAR HK1 OLR1 GBP1
Column: js.2018-00077.sd3.txt--Gene_name
Caption: Click here for additional data file

Genes (634): SEMA3A FGFR3 TRPM6 FUCA1 ALDH4A1 UMPS IDS ACADVL AARS2 SPRY4 HEXB ACOX1 SLC45A2 FARS2 MCOLN1 ADSL CLN3 NR0B1 IGSF1 MFSD8 MTTP TAC3 ACAT1 COG8 GNAS MTRR GAMT LIPT1 CYP19A1 MMUT STT3B ALDOB ARMC5 ABCD4 PRODH GCK CAV1 CLN8 GNPTAB FGF23 CD320 PHKB OPA3 LIPA SLC26A4 TNFRSF1A SLC39A4 MAGED2 CAVIN1 RNASET2 GNRH1 CPS1 MAT1A PRKAR1A DPYD GGT1 SLC5A2 PEX13 SLC12A1 NLRC4 STX16 MCCC2 MLYCD ALG3 POR SLCO1B3 AR MMACHC ATPAF2 FOXP3 PLP1 GLDC GATM HPS6 FEZF1 ACAD9 CAT DHTKD1 SLC34A3 GPIHBP1 SUGCT SUOX PYGM HSD11B2 CYP27B1 SLC1A1 PROK2 COQ9 SUMF1 MYO5A COG6 PDGFRB CLCNKA CYP17A1 IDUA BLNK XDH PROP1 PDP1 GPR143 DOLK GYS1 PDE8B MTR CTSD ACSF3 DPM2 PHGDH PEX16 POMC PEX12 RAB27A CFTR HNF4A COG5 LDHB PMM2 PHEX SARDH MLPH CYP11B1 GALK1 ABCG5 PAH PPOX LYRM4 VPS13A MMAA PAX4 AP2S1 SOX3 SLC6A8 GLYCTK ETFA OAT KISS1 SAR1B PTH HPS3 FSHB ACAD8 APOC2 AAAS PDE11A TSHR MPC1 COG1 IL17RD NGLY1 ENO3 SMPD1 APOE GH1 PGAM2 LMNB2 GNE PRPS1 ATP5F1A GCDH TFR2 MEFV PCBD1 WRN SCP2 ITM2B NAGA BANF1 GHSR UGT1A4 CEP19 DTNBP1 LRRC8A AGPAT2 MAOA PDHX BOLA3 INSR CNNM2 PRKAG2 DPM1 PEX10 APRT ALG2 ABCD1 SERPINA6 APP OCA2 SLC25A13 PGM3 CD79A IDH2 EIF2B2 AVP PDSS1 DMP1 CPT1A ALDH5A1 OTC HMGCL MT-CO1 ACO2 DUOXA2 STAT5B DNAJC5 DLAT HYAL1 EIF2B4 ABCG8 GCSH SSR4 GSN MRAP2 GNS DPAGT1 AKR1C2 KHK L2HGDH HSD17B3 KCNJ11 COG7 ASPA GBE1 BCKDK MKRN3 PDHB SUCLG1 FAH CETP CTSA CHD7 FLRT3 BSND ABCC8 GALT GAA ALAD LRMDA AGXT ADK HSD11B1 APOA1 PPARG TYRP1 BCKDHB AIRE PEX2 ABHD5 LCT ATP5F1E SLC34A1 ASNS SLC6A20 BTD PEX11B LMNA TG IGFALS CYP21A2 PCSK1 PAX3 SERAC1 IL31RA SLC16A2 DPM3 ABCA1 CEL HNF1B MCEE IGF1R SLC35A1 GPR101 UGT1A1 DCXR HJV SCO1 CAD MTHFR CGNL1 TREM2 SLC6A19 GYS2 CPT2 OXCT1 STAR ATIC TPP1 DDOST CTSF MC2R GNPTG AHCY HEXA AGA ACY1 PFKM BSCL2 DARS2 SLC16A1 TUBB4A SGSH CCND1 CYP11B2 HSD17B4 ARSB PGK1 GPHN ANOS1 TF ALG11 NR0B2 PPT1 NR3C1 KCNJ5 GRN SLC2A2 MOCOS EIF2B1 GLB1 SERPINA1 SLC5A5 PAX8 GALE PC LMBRD1 STT3A HNF1A ASL GLUL HMGCS2 NEU1 GLA PPM1K IRF4 BLOC1S6 LDLR LMNB1 DNAJC19 HPS1 SLC25A15 AP3B1 POLD1 KISS1R AASS ABCC2 QDPR ALG13 SLC17A5 CYP2R1 GYG1 LPL PCK2 POU1F1 ENPP1 THRB CST3 MANBA MMAB DBT NAGLU CTNS CDC73 GHR LYZ FTH1 ALDOA CD79B AUH AGL HSPD1 LIPC NAGS TSFM PRLR MPDU1 HAL BLK HSD17B10 SLC40A1 HCFC1 UROS GALNS AGRP CLN6 MRPS16 SLC22A5 UCP3 ATP7B B2M MT-CO3 APPL1 CSF1R GCM2 DUOX2 PEX1 PSAT1 BCKDHA APOA5 TBX19 ST3GAL5 SI SLC24A5 PCCB PNPLA2 LAMP2 NPC2 PLIN1 PHKA2 FTO CLN5 FGF17 RFT1 FBXL4 ELAC2 LCAT GM2A MPO IYD PIK3R1 NKX2-1 THRA MOCS2 HEPACAM PSPH HADH ALPL TCF3 ANTXR2 HSD3B2 IGLL1 SLC25A20 SRD5A3 H6PD BCS1L KCNJ1 TYROBP ATP13A2 HLCS NSMF B4GALT1 ASS1 OTX2 ALG6 HMBS GUSB POLA1 PIGM MITF PCCA SLC36A2 SLC35A2 CLDN16 PYGL AKR1C4 MAN2B1 MGAT2 FBN1 MT-CO2 TUFM LIAS PREPL MCCC1 OCRL ACADSB CISD2 GK PRKACA COX10 CBS UROD FXYD2 AIMP1 LIPE MOGS GMPPA SLC37A4 EHHADH EIF2B5 MOCS1 ATP7A PGM1 CLDN19 COX6B1 CTH MRPS22 TMEM165 FGFR1 TALDO1 MPI TYR LHCGR ACADS BLOC1S3 FTCD GCH1 SDHD GFAP RBCK1 KLF11 NFU1 MRAP UROC1 ALDH6A1 EGF GNMT FGF8 LDLRAP1 CYP24A1 SLC5A1 GNRHR HIBCH SLC3A1 KYNU GALC HS6ST1 FGA OPLAH TACR3 LEP OSMR HOGA1 IGF1 POLR3A TREX1 PEX6 ASAH1 HPS5 CPOX NEUROD1 PTS KCNJ6 G6PC1 FMO3 MC4R HPS4 FECH SLCO1B1 WDR11 ALG9 GLUD1 CASR COG4 INS PROKR2 PHKG2 FH SECISBP2 ARSA LEPR BCO1 ADCY10 IVD D2HGDH CACNA1D GLRX5 AIP NKX2-5 SFXN4 GHRHR SNAI2 FBP1 HPD CYP27A1 SLC7A7 PEX26 FOXE1 ALAS2 HAMP DMGDH GNA11 ETFDH MLC1 NNT DARS1 LDHA NLRP3 FAR1 AMT GFM1 ARG1 CLCNKB HESX1 ALG12 TAT DICER1 SLC7A9 ABAT PEPD PCK1 TARS2 TPO ECM1 ALG1 GJC2 CIDEC MVK DUSP6 BTK DPYS MMADHC HFE HPRT1 NPC1 ETFB ACADM SLC25A1 PSAP ACADL WFS1 ALG8 PDX1 SOX10 APOC3 PDHA1 HGSNAT NLRP12 VDR RARS1 AVPR2 GRHPR LYST UPB1 PHKA1 EIF2B3 HADHA CLPB CA5A HGD GBA1 KIT MARS2 PEX5 TTR DLD CLCN2
Column: js.2018-00077.sd4.txt--Gene_name
Caption: Click here for additional data file

Genes (235): OAT PEX6 TFR2 HEXA SUOX TREM2 CLN5 DMP1 MMAB LIAS HNF4A ALG1 AAAS NPC1 GCDH ACAD8 STAR DOLK GCH1 FGFR1 FTCD PEX26 IGF1 GNPTG PPOX DUOX2 OTC SNAI2 CNNM2 ASAH1 HPS1 MPI GNRHR IGF1R MOCS1 PGK1 CHD7 PEX2 NPC2 BLK ATP7B KISS1 KCNJ5 GALK1 KHK DPYD GHRHR HPS6 CBS LDLR GMPPA PCCB FGF8 GFAP KLF11 ENPP1 HEXB PEX16 MANBA PHKG2 ARSB HGD ETFA GRHPR TBX19 AASS BOLA3 OCRL G6PC1 PMM2 FTO FGF23 HPS3 FMO3 PRPS1 PDP1 GNS SOX3 PEX12 COG7 LIPC ALDOA CLN3 GRN MOGS COX10 LDHB CLN6 ALG2 ARSA HNF1B ABCD4 PDX1 MMAA CETP OPA3 ACADS HPS4 CPT1A CPT2 UCP3 NFU1 CD320 ACSF3 ALDOB KIT SUMF1 APOA5 BSND COG6 AIP MEFV EGF IDS ABCD1 HFE PPT1 COG5 ALG9 MITF HIBCH PEPD CLN8 MLC1 APOE MGAT2 PCCA WRN HNF1A NSMF ACAD9 LEPR DPM1 GYS1 MFSD8 COQ9 CLPB MKRN3 PYGM XDH ALG12 NR0B1 NLRP3 GALC ALG6 KYNU FBN1 CTNS MYO5A MTRR ACADL IDUA PEX10 PGM1 LEP RFT1 MPC1 KCNJ1 ABCG8 WFS1 OTX2 PIGM APOA1 AP2S1 AIRE FBXL4 GHSR DPYS UMPS COG8 PEX5 ALG8 PLIN1 VDR MC4R PDE8B GAMT HPS5 FOXE1 BTD GCM2 FGFR3 TREX1 ATP7A GYS2 GALE CASR AP3B1 LAMP2 PAX8 COG1 GHR ACADM MCEE ALG11 ABCA1 GATM COG4 CFTR ACOX1 DPM2 LMNA INSR LMNB1 LCAT CLCN2 CD79A TPP1 ALG3 FSHB KCNJ6 PYGL ABCG5 ABHD5 FOXP3 GALNS TSHR PAX3 PEX1 GALT ADK HCFC1 ALG13 BTK PGAM2 HMGCL ABCC8 HESX1 SCO1 ETFB CDC73 PEX13 HOGA1 CSF1R HYAL1
Column: js.2018-00077.sd2.xls-Sheet1-Gene_name
Caption: Click here for additional data file

Paper: PMC6041779
